Paper: PMC9254016 (part 2 of 3)
Gene lists read by software from the paper's tables and supplementary files (Rummagene). Names were converted to human gene symbols, whatever the organism studied; row order is not kept.

Column: mmc12.xlsx-Sheet1-Unnamed_77
Caption: To understand the origin of oncogenesis, enrichment analysis of cancer gene signatures (**Table S11**)  Table S11. Cancer gene signatures, related to Figure 4
Genes (9): ATM, CD34, CDC25C, DDIT4, IRX3, ITGAV, POSTN, TGFBR3, UBR7

Column: mmc12.xlsx-Sheet1-Unnamed_78
Caption: To understand the origin of oncogenesis, enrichment analysis of cancer gene signatures (**Table S11**)  Table S11. Cancer gene signatures, related to Figure 4
Genes (9): CBX1, CNOT11, CTC1, EGLN1, ITGAM, ITGB1, UHRF1, WNT16, XRCC4

Column: mmc12.xlsx-Sheet1-Unnamed_79
Caption: To understand the origin of oncogenesis, enrichment analysis of cancer gene signatures (**Table S11**)  Table S11. Cancer gene signatures, related to Figure 4
Genes (9): BTG2, CCNO, ITGB3, KDR, KLHL24, NID2, TBX1, UNG, WNT2

Column: mmc12.xlsx-Sheet1-Unnamed_80
Caption: To understand the origin of oncogenesis, enrichment analysis of cancer gene signatures (**Table S11**)  Table S11. Cancer gene signatures, related to Figure 4
Genes (9): IRS2, JAG1, KIT, RRAS2, TGFBR1, TMEM45A, USP1, XPC, ZNF385A

Column: mmc12.xlsx-Sheet1-Unnamed_81
Caption: To understand the origin of oncogenesis, enrichment analysis of cancer gene signatures (**Table S11**)  Table S11. Cancer gene signatures, related to Figure 4
Genes (9): FANCC, FGF8, KDM3A, KDR, KLK10, RALY, TNFRSF4, USP1, WDR76

Column: mmc12.xlsx-Sheet1-Unnamed_82
Caption: To understand the origin of oncogenesis, enrichment analysis of cancer gene signatures (**Table S11**)  Table S11. Cancer gene signatures, related to Figure 4
Genes (9): ABRAXAS1, EPB41L5, ERCC3, HMGB1, KRAS, KRT14, POLA2, SEPHS2, ZNF395

Column: mmc12.xlsx-Sheet1-Unnamed_83
Caption: To understand the origin of oncogenesis, enrichment analysis of cancer gene signatures (**Table S11**)  Table S11. Cancer gene signatures, related to Figure 4
Genes (9): EGLN3, GCLM, HEY1, KRT19, LATS2, OLFM1, POLR2H, RNF168, ZNF335

Column: mmc12.xlsx-Sheet1-Unnamed_84
Caption: To understand the origin of oncogenesis, enrichment analysis of cancer gene signatures (**Table S11**)  Table S11. Cancer gene signatures, related to Figure 4
Genes (8): HEY2, HMGB3, L1CAM, LGR5, MXRA5, NRARP, RFC4, SPIDR

Column: mmc12.xlsx-Sheet1-Unnamed_85
Caption: To understand the origin of oncogenesis, enrichment analysis of cancer gene signatures (**Table S11**)  Table S11. Cancer gene signatures, related to Figure 4
Genes (7): BMPR2, DEPDC1B, E2F7, HMGB2, LAMC2, LEF1, OLFML2B

Column: mmc12.xlsx-Sheet1-Unnamed_86
Caption: To understand the origin of oncogenesis, enrichment analysis of cancer gene signatures (**Table S11**)  Table S11. Cancer gene signatures, related to Figure 4
Genes (8): AGER, CRADD, ERG, LASP1, LRIG1, PRR11, TMEM158, WRN

Column: mmc12.xlsx-Sheet1-Unnamed_87
Caption: To understand the origin of oncogenesis, enrichment analysis of cancer gene signatures (**Table S11**)  Table S11. Cancer gene signatures, related to Figure 4
Genes (8): CDK1, HEY1, LGALS3, LY6D, MIF, NUCKS1, POLL, WWTR1

Column: mmc12.xlsx-Sheet1-Unnamed_88
Caption: To understand the origin of oncogenesis, enrichment analysis of cancer gene signatures (**Table S11**)  Table S11. Cancer gene signatures, related to Figure 4
Genes (8): ALKBH3, CCL5, GREM1, LOX, LYZ, NUP37, TMEM100, UBB

Column: mmc12.xlsx-Sheet1-Unnamed_89
Caption: To understand the origin of oncogenesis, enrichment analysis of cancer gene signatures (**Table S11**)  Table S11. Cancer gene signatures, related to Figure 4
Genes (6): DDB1, EFNA1, LOXL2, NOX4, TRIAP1, UBE2T

Column: mmc12.xlsx-Sheet1-Unnamed_90
Caption: To understand the origin of oncogenesis, enrichment analysis of cancer gene signatures (**Table S11**)  Table S11. Cancer gene signatures, related to Figure 4
Genes (7): CLEC4A, MACC1, MBOAT1, ORC6, POLR2G, RAD9A, S100A4

Column: mmc12.xlsx-Sheet1-Unnamed_91
Caption: To understand the origin of oncogenesis, enrichment analysis of cancer gene signatures (**Table S11**)  Table S11. Cancer gene signatures, related to Figure 4
Genes (6): CENPM, COPZ2, FEN1, KAT5, MCAM, MESP1

Column: mmc12.xlsx-Sheet1-Unnamed_92
Caption: To understand the origin of oncogenesis, enrichment analysis of cancer gene signatures (**Table S11**)  Table S11. Cancer gene signatures, related to Figure 4
Genes (6): ASPN, MDM2, MESP2, PLK3, UBE2V2, VRK1

Column: mmc12.xlsx-Sheet1-Unnamed_93
Caption: To understand the origin of oncogenesis, enrichment analysis of cancer gene signatures (**Table S11**)  Table S11. Cancer gene signatures, related to Figure 4
Genes (6): ATR, CDC25B, CEMIP, MET, METTL3, MGMT

Column: mmc12.xlsx-Sheet1-Unnamed_94
Caption: To understand the origin of oncogenesis, enrichment analysis of cancer gene signatures (**Table S11**)  Table S11. Cancer gene signatures, related to Figure 4
Genes (6): CRISPLD2, MIF, MLLT10, POLH, SACK1D, SFN

Column: mmc12.xlsx-Sheet1-Unnamed_95
Caption: To understand the origin of oncogenesis, enrichment analysis of cancer gene signatures (**Table S11**)  Table S11. Cancer gene signatures, related to Figure 4
Genes (6): ASF1B, EXO1, HIC1, MKI67, MME, TUBB6

Column: mmc12.xlsx-Sheet1-Unnamed_96
Caption: To understand the origin of oncogenesis, enrichment analysis of cancer gene signatures (**Table S11**)  Table S11. Cancer gene signatures, related to Figure 4
Genes (6): GRPEL1, LIG4, LRRC15, MME, MYB, PIDD1

Column: mmc12.xlsx-Sheet1-Unnamed_97
Caption: To understand the origin of oncogenesis, enrichment analysis of cancer gene signatures (**Table S11**)  Table S11. Cancer gene signatures, related to Figure 4
Genes (6): ATR, MMP1, MYC, RFC5, TUBB, UBE2N

Column: mmc12.xlsx-Sheet1-Unnamed_98
Caption: To understand the origin of oncogenesis, enrichment analysis of cancer gene signatures (**Table S11**)  Table S11. Cancer gene signatures, related to Figure 4
Genes (5): MMP11, NANOG, NPM1, POLD4, SRSF3

Column: mmc12.xlsx-Sheet1-Unnamed_99
Caption: To understand the origin of oncogenesis, enrichment analysis of cancer gene signatures (**Table S11**)  Table S11. Cancer gene signatures, related to Figure 4
Genes (5): CNOT10, ERCC4, MMP13, MND1, NCAM1

Column: mmc12.xlsx-Sheet1-Unnamed_100
Caption: To understand the origin of oncogenesis, enrichment analysis of cancer gene signatures (**Table S11**)  Table S11. Cancer gene signatures, related to Figure 4
Genes (5): CHEK2, MMP14, NEK5, POLE, ZWINT

Column: mmc12.xlsx-Sheet1-Unnamed_101
Caption: To understand the origin of oncogenesis, enrichment analysis of cancer gene signatures (**Table S11**)  Table S11. Cancer gene signatures, related to Figure 4
Genes (5): FOXO4, MMP2, NELL2, TOP3A, TUBG1

Column: mmc12.xlsx-Sheet1-Unnamed_102
Caption: To understand the origin of oncogenesis, enrichment analysis of cancer gene signatures (**Table S11**)  Table S11. Cancer gene signatures, related to Figure 4
Genes (5): ENOSF1, MMP3, MUC1, NFE2, UBE2N

Column: mmc12.xlsx-Sheet1-Unnamed_103
Caption: To understand the origin of oncogenesis, enrichment analysis of cancer gene signatures (**Table S11**)  Table S11. Cancer gene signatures, related to Figure 4
Genes (5): BRCC3, FANCB, MMP7, NFIA, RAN

Column: mmc12.xlsx-Sheet1-Unnamed_104
Caption: To understand the origin of oncogenesis, enrichment analysis of cancer gene signatures (**Table S11**)  Table S11. Cancer gene signatures, related to Figure 4
Genes (5): BLM, MMP9, NFIB, RAD51B, RFC3

Column: mmc12.xlsx-Sheet1-Unnamed_105
Caption: To understand the origin of oncogenesis, enrichment analysis of cancer gene signatures (**Table S11**)  Table S11. Cancer gene signatures, related to Figure 4
Genes (5): E2F5, FANCF, MSN, NKX2-5, TFDP1

Column: mmc12.xlsx-Sheet1-Unnamed_106
Caption: To understand the origin of oncogenesis, enrichment analysis of cancer gene signatures (**Table S11**)  Table S11. Cancer gene signatures, related to Figure 4
Genes (5): AKIRIN2, MDM4, MST1R, NODAL, RAD51D

Column: mmc12.xlsx-Sheet1-Unnamed_107
Caption: To understand the origin of oncogenesis, enrichment analysis of cancer gene signatures (**Table S11**)  Table S11. Cancer gene signatures, related to Figure 4
Genes (5): CNOT7, FANCA, MTA1, NT5E, TROAP

Column: mmc12.xlsx-Sheet1-Unnamed_108
Caption: To understand the origin of oncogenesis, enrichment analysis of cancer gene signatures (**Table S11**)  Table S11. Cancer gene signatures, related to Figure 4
Genes (5): BORA, E2F4, FANCM, MTDH, OLFM4

Column: mmc12.xlsx-Sheet1-Unnamed_109
Caption: To understand the origin of oncogenesis, enrichment analysis of cancer gene signatures (**Table S11**)  Table S11. Cancer gene signatures, related to Figure 4
Genes (5): H2AX, MUC1, OPHN1, PIF1, UBA52

Column: mmc12.xlsx-Sheet1-Unnamed_110
Caption: To understand the origin of oncogenesis, enrichment analysis of cancer gene signatures (**Table S11**)  Table S11. Cancer gene signatures, related to Figure 4
Genes (5): ALKBH2, FANCI, MYC, ORC6, PRKDC

Column: mmc13.xlsx-Sheet1-Unnamed_3
Caption: Furthermore, cell type classification based on the top five most specific tumor marker genes (**Table S12**)  Table S12. Tumor marker genes in RC, related to Figure 4
Genes (17): ADGRL4, BEX1, BHMT, CHL1, COL3A1, FICD, FXYD2, MT1X, PDGFRB, S100A1, SAA1, SERPINA1, SLC2A1, SPARCL1, TFF3, TPM2, VEGFA

Column: mmc13.xlsx-Sheet1-Unnamed_4
Caption: Furthermore, cell type classification based on the top five most specific tumor marker genes (**Table S12**)  Table S12. Tumor marker genes in RC, related to Figure 4
Genes (19): BTNL9, CD19, COL1A2, COXFA4L2, EGLN3, ENPP2, HSD17B7, KCNE4, KRT19, LAMP5, LCN2, LGALS2, MAOB, RHEX, SAA2, SCG5, SLCO2A1, TAGLN, TCF21

Column: mmc13.xlsx-Sheet1-Unnamed_5
Caption: Furthermore, cell type classification based on the top five most specific tumor marker genes (**Table S12**)  Table S12. Tumor marker genes in RC, related to Figure 4
Genes (17): ACTA2, AGR3, CA9, CD24, CLDN19, CPXM1, EFNA5, EPO, FBLN2, FLT1, FRZB, GATM, HILPDA, MACROD2, RBP7, REG1A, TAGLN

Column: mmc13.xlsx-Sheet1-Unnamed_6
Caption: Furthermore, cell type classification based on the top five most specific tumor marker genes (**Table S12**)  Table S12. Tumor marker genes in RC, related to Figure 4
Genes (17): ACSM2A, ADSS1, ANGPTL4, CCDC91, COL1A1, ESM1, GPR85, IL33, KCNMA1, KRT18, LOX, NOTCH4, PLN, RGS5, SAA1, SCEL, WT1

Column: mmc13.xlsx-Sheet1-Unnamed_7
Caption: Furthermore, cell type classification based on the top five most specific tumor marker genes (**Table S12**)  Table S12. Tumor marker genes in RC, related to Figure 4
Genes (18): ACKR1, CLIC5, CRYAB, EMILIN1, GJA4, GPC3, HABP2, INHBB, LBP, MT3, NNMT, PLAC9, PNCK, PTGER3, RAB42, RGCC, SAA2, VSTM2A

Column: mmc7.xlsx-2020rule-Unnamed_1
Caption: OnGene (Liu et al., 2017), and 299 genes in CTAT (Bailey et al., 2018) (**Table S6**)  Table S6. Cancer driver genes collected in driver mutation sources, related to Figure 1
Genes (123): ABL1, ACVR1B, AKT1, ALK, AMER1, APC, AR, ARID1A, ARID1B, ARID2, ASXL1, ATM, ATRX, AXIN1, B2M, BAP1, BCL2, BCOR, BRAF, BRCA1, BRCA2, CARD11, CASP8, CBL, CDC73, CDH1, CDKN2A, CEBPA, CIC, CREBBP, CSF1R, CTNNB1, CYLD, DAXX, DNMT1, DNMT3A, EGFR, EP300, ERBB2, EZH2, FBXW7, FGFR2, FGFR3, FLT3, FOXL2, FUBP1, GATA1, GATA2, GATA3, GNA11, GNAQ, GNAS, H3-3A, H3C2, HNF1A, HRAS, IDH1, IDH2, JAK1, JAK2, JAK3, KDM5C, KDM6A, KIT, KLF4, KMT2C, KRAS, MAP2K1, MAP3K1, MED12, MEN1, MET, MLH1, MPL, MSH2, MSH6, MYD88, NCOR1, NF1, NF2, NFE2L2, NOTCH1, NOTCH2, NPM1, NRAS, PAX5, PBRM1, PDGFRA, PHF6, PIK3CA, PIK3R1, PPP2R1A, PRDM1, PTCH1, PTEN, PTPN11, RB1, RET, RNF43, RUNX1, SETBP1, SETD2, SF3B1, SMAD2, SMAD4, SMARCA4, SMARCB1, SMO, SOCS1, SOX9, SPOP, SRSF2, STAG2, STK11, TET2, TNFAIP3, TP53, TRAF7, TSC1, TSHR, U2AF1, VHL, WT1

Column: mmc7.xlsx-CGC-Unnamed_1
Caption: OnGene (Liu et al., 2017), and 299 genes in CTAT (Bailey et al., 2018) (**Table S6**)  Table S6. Cancer driver genes collected in driver mutation sources, related to Figure 1
Genes (564): ABI1, ABL1, ABL2, ACKR3, ACSL3, ACVR1, ACVR2A, AFDN, AFF1, AFF3, AFF4, AKT1, AKT2, ALK, AMER1, APC, APOBEC3B, AR, ARHGAP26, ARHGEF12, ARID1A, ARID1B, ARID2, ARNT, ASPSCR1, ASXL1, ATF1, ATIC, ATM, ATP1A1, ATP2B3, ATR, ATRX, AXIN1, AXIN2, B2M, BAP1, BARD1, BAX, BCL10, BCL11A, BCL11B, BCL2, BCL3, BCL6, BCL7A, BCL9, BCL9L, BCOR, BCORL1, BCR, BIRC3, BLM, BMPR1A, BRAF, BRCA1, BRCA2, BRD3, BRD4, BRIP1, BTG1, BTK, BUB1B, CACNA1D, CALR, CAMTA1, CANT1, CARD11, CARS1, CASP8, CBFA2T3, CBFB, CBL, CBLB, CBLC, CCDC6, CCNB1IP1, CCND1, CCND2, CCND3, CCNE1, CD274, CD74, CD79A, CD79B, CDC73, CDH1, CDH11, CDK12, CDK4, CDK6, CDKN1B, CDKN2A, CDKN2C, CDX2, CEBPA, CEP43, CHCHD7, CHD4, CHEK2, CIC, CIITA, CLIP1, CLTC, CLTCL1, CNBP, CNOT3, CNTRL, COL1A1, COL2A1, CREB1, CREB3L1, CREB3L2, CREBBP, CRTC1, CRTC3, CSF3R, CTCF, CTNNB1, CUX1, CXCR4, CYLD, DAXX, DCTN1, DDB2, DDIT3, DDR2, DDX10, DDX3X, DDX5, DDX6, DEK, DICER1, DNAJB1, DNM2, DNMT3A, DROSHA, EBF1, EGFR, EIF3E, EIF4A2, ELF4, ELK4, ELL, EML4, EP300, EPAS1, EPS15, ERBB2, ERBB3, ERBB4, ERC1, ERCC2, ERCC3, ERCC4, ERCC5, ERG, ESR1, ETNK1, ETV1, ETV4, ETV5, ETV6, EWSR1, EXT1, EXT2, EZH2, EZR, FANCA, FANCC, FANCD2, FANCE, FANCF, FANCG, FAS, FAT1, FAT4, FBXO11, FBXW7, FCGR2B, FCRL4, FES, FEV, FGFR1, FGFR2, FGFR3, FGFR4, FH, FHIT, FIP1L1, FLCN, FLI1, FLT3, FLT4, FOXA1, FOXL2, FOXO1, FOXO3, FOXO4, FOXP1, FSTL3, FUBP1, FUS, GAS7, GATA1, GATA2, GATA3, GNA11, GNAQ, GNAS, GOLGA5, GOPC, GPC3, GPHN, GRIN2A, H3-3A, H3-3B, H3C2, H4C9, HERPUD1, HEY1, HIF1A, HIP1, HLA-A, HLF, HMGA1, HMGA2, HNF1A, HNRNPA2B1, HOOK3, HOXA11, HOXA13, HOXA9, HOXC11, HOXC13, HOXD11, HOXD13, HRAS, HSP90AA1, HSP90AB1, IDH1, IDH2, IKBKB, IKZF1, IL2, IL21R, IL6ST, IL7R, IRF4, IRS4, ITK, JAK1, JAK2, JAK3, JUN, KAT6A, KAT6B, KCNJ5, KDM5A, KDM5C, KDM6A, KDR, KDSR, KEAP1, KIF5B, KIT, KLF4, KLF6, KLK2, KMT2A, KMT2C, KNL1, KRAS, KTN1, LASP1, LATS1, LATS2, LCK, LEF1, LIFR, LMNA, LMO1, LMO2, LPP, LRIG3, LRP1B, LYL1, LZTR1, MAF, MAFB, MALT1, MAML2, MAP2K1, MAP2K2, MAP2K4, MAP3K1, MAP3K13, MAPK1, MAX, MDM2, MDM4, MECOM, MED12, MEN1, MET, MITF, MLF1, MLH1, MLLT1, MLLT10, MLLT11, MLLT3, MLLT6, MN1, MPL, MRTFA, MSH2, MSH6, MSI2, MSN, MTCP1, MTOR, MUC1, MUTYH, MYB, MYC, MYCL, MYCN, MYD88, MYH11, MYH9, MYO5A, MYOD1, NAB2, NBN, NCOA1, NCOA2, NCOA4, NCOR1, NCOR2, NDRG1, NF1, NF2, NFATC2, NFE2L2, NFIB, NFKB2, NFKBIE, NIN, NKX2-1, NONO, NOTCH1, NOTCH2, NPM1, NR4A3, NRAS, NRG1, NSD1, NSD2, NSD3, NT5C2, NTRK1, NTRK3, NUMA1, NUP214, NUP98, NUTM2A, OLIG2, P2RY8, PAFAH1B2, PALB2, PATZ1, PAX3, PAX5, PAX7, PAX8, PBRM1, PBX1, PCM1, PDCD1LG2, PDE4DIP, PDGFB, PDGFRA, PDGFRB, PER1, PHF6, PHOX2B, PICALM, PIK3CA, PIK3CB, PIK3R1, PIM1, PLAG1, PLCG1, PML, PMS2, POLD1, POLE, POLQ, POT1, POU2AF1, POU5F1, PPARG, PPFIBP1, PPM1D, PPP2R1A, PPP6C, PRCC, PRDM1, PRDM16, PREX2, PRF1, PRKACA, PRKAR1A, PRRX1, PSIP1, PTCH1, PTEN, PTK6, PTPN11, PTPN13, PTPRB, PTPRC, PTPRK, PTPRT, QKI, RABEP1, RAC1, RAD21, RAD51B, RAF1, RANBP2, RAP1GDS1, RARA, RB1, RBM10, RBM15, REL, RET, RHOA, RHOH, RMI2, RNF213, RNF43, ROS1, RPL10, RPL22, RPL5, RPN1, RSPO2, RSPO3, RUNX1, RUNX1T1, SALL4, SBDS, SDC4, SDHA, SDHAF2, SDHB, SDHC, SDHD, SET, SETBP1, SETD2, SF3B1, SFPQ, SFRP4, SH2B3, SH3GL1, SIX1, SLC34A2, SLC45A3, SMAD2, SMAD3, SMAD4, SMARCA4, SMARCB1, SMARCD1, SMARCE1, SMO, SND1, SOCS1, SOX2, SPEN, SPOP, SRC, SRSF2, SRSF3, SS18, SS18L1, SSX1, SSX2, SSX4, STAG2, STAT3, STAT5B, STAT6, STIL, STK11, STRN, SUFU, SUZ12, SYK, TAF15, TAL1, TAL2, TBL1XR1, TBX3, TCEA1, TCF12, TCF3, TCF7L2, TCL1A, TENT5C, TERT, TET1, TET2, TFE3, TFEB, TFG, TGFBR2, TLX1, TLX3, TMEM127, TMPRSS2, TNFAIP3, TNFRSF14, TNFRSF17, TOP1, TP53, TP63, TPM3, TPM4, TPR, TRAF7, TRIM24, TRIM27, TRIM33, TRIP11, TRRAP, TSC1, TSC2, TSHR, U2AF1, UBR5, USP6, USP8, VHL, WAS, WIF1, WRN, WT1, WWTR1, XPA, XPC, XPO1, YWHAE, ZBTB16, ZFHX3, ZMYM2, ZNF331, ZNF384, ZNF521, ZRSR2

Column: mmc7.xlsx-CGCpointMut-Unnamed_1
Caption: OnGene (Liu et al., 2017), and 299 genes in CTAT (Bailey et al., 2018) (**Table S6**)  Table S6. Cancer driver genes collected in driver mutation sources, related to Figure 1
Genes (117): ABL1, AKT1, ALK, AMER1, APC, ARHGAP26, ARID1A, ARID2, ASXL1, ATM, ATRX, BAP1, BCL6, BCOR, BRAF, BRCA1, BRCA2, CARD11, CD79A, CD79B, CDH1, CDK12, CDKN2A, CEBPA, CIC, CREBBP, CTNNB1, CYLD, DAXX, DICER1, DNM2, DNMT3A, ECT2L, EGFR, EP300, ERBB2, EZH2, FAS, FBXO11, FBXW7, FGFR2, FGFR3, FLT3, FOXL2, FUBP1, GATA1, GATA2, GATA3, GNA11, GNAQ, GNAS, H3-3A, HNF1A, HRAS, IDH1, JAK1, JAK2, JAK3, KDM5C, KDM6A, KDR, KIT, KLF6, KMT2C, KRAS, MAP2K4, MED12, MEN1, MET, MLH1, MPL, MSH2, MSH6, MYD88, NF1, NF2, NFE2L2, NOTCH1, NOTCH2, NPM1, NRAS, PAX5, PBRM1, PDGFRA, PHF6, PHOX2B, PIK3CA, PIK3R1, PPP2R1A, PRDM1, PRKAR1A, PTCH1, PTEN, PTPN11, RB1, RET, SETD2, SF3B1, SMAD4, SMARCA4, SMARCB1, SMO, SOCS1, SRSF2, STK11, SUFU, TENT5C, TET2, TNFAIP3, TNFRSF14, TP53, TSHR, U2AF1, VHL, WT1, XPO1, ZRSR2

Column: mmc7.xlsx-HCD-Unnamed_1
Caption: OnGene (Liu et al., 2017), and 299 genes in CTAT (Bailey et al., 2018) (**Table S6**)  Table S6. Cancer driver genes collected in driver mutation sources, related to Figure 1
Genes (287): AARS2, ABCB1, ABL1, ACVR1B, ADAM10, ADCY1, ADORA2A, AFDN, AHNAK2, AJUBA, AK9, AKAP9, AKT1, AMPH, ANAPC1, ANKRD12, APAF1, APC, AR, ARHGAP32, ARHGAP35, ARHGEF6, ARID1A, ARID2, ARID5B, ASPM, ASXL1, ATG13, ATM, ATR, ATRX, AXIN2, B2M, BAP1, BARD1, BCLAF1, BCOR, BLM, BLTP1, BLTP3B, BRAF, BRCA1, BRCA2, BUB1B, CAD, CARM1, CASP8, CAST, CBFB, CCAR1, CCND1, CDC73, CDH1, CDK12, CDKN1A, CDKN1B, CDKN2A, CDKN2C, CEBPA, CFH, CHD4, CHD8, CHEK2, CIC, CLIP1, CLTC, CLTCL1, COL18A1, CREB1, CRTC1, CRTC3, CSDE1, CTCF, CTNNB1, CTNND1, CTTN, CUL1, CYLD, DDX5, DHX9, DICER1, DMD, DNMT3A, DOCK2, EEF1A1, EGFR, EIF4A2, ELF3, EP300, ERBB2, ERBIN, ERCC2, ESR1, EWSR1, EZH2, FANCA, FBN2, FBXO11, FBXW7, FES, FGFR2, FGFR3, FLT3, FN1, FOXA1, FOXA2, GATA3, GNAI1, GNAS, GOLGA5, GOT2, GPHN, GPS2, GTF2H1, H3-5, HGF, HLA-A, HLA-B, HMGXB4, HRAS, HSP90AB1, HSPA8, HUWE1, IDH1, IDH2, IRS2, ITGA6, JAK2, KALRN, KDM5C, KDM6A, KEAP1, KIFC3, KIT, KMT2A, KMT2C, KRAS, LCP1, LEPR, LIFR, LPP, LRRK2, LUM, LYN, LZTR1, MAP2K4, MAP3K1, MAP3K3, MAP3K4, MAPK8IP1, MAST2, MATK, MAX, MDC1, MECOM, MED12, MED13, MED17, MEF2A, METTL14, MLLT10, MLLT3, MMP2, MN1, MSN, MST1, MTOR, MYB, MYH9, NAV3, NBPF10, NCOA3, NCOA4, NCOR1, NCOR2, NEB, NEDD4L, NF1, NFE2L2, NIN, NLRP3, NONO, NOTCH1, NPM1, NR1H2, NR4A2, NRAS, NSD1, NSD2, NSD3, NUMA1, NUP214, NUP93, NUP98, PABPC1, PBRM1, PCBP1, PCM1, PDGFRA, PHF6, PHLDA1, PIK3CA, PIK3CB, PIK3CG, PIK3R1, PIP5K1A, PLCG1, PLEC, POTEF, PPP2R1A, PRKAR1A, PRKCD, PRPF8, PSEN1, PTEN, PTPN11, RAC1, RAD21, RANBP2, RANBP3, RASA1, RB1, RBMX, RHEB, RHOA, RNF213, RNF43, RPGR, RPL22, RPL5, RUNX1, RXRA, SETD2, SF3B1, SGK1, SIN3A, SMAD2, SMAD4, SMARCA4, SMC1A, SMC3, SOS1, SOX17, SPATA6, SPEN, SPOP, STAG2, STAT3, STK11, SUZ12, SYNE1, TAF1, TBL1XR1, TBX3, TCF12, TCF7, TCF7L2, TET2, TFDP1, TGFBR2, TGIF1, TJP2, TNFRSF10C, TOM1, TOP3A, TP53, TP53BP1, TPR, TRIM7, TRIO, TRIP11, TSC2, TUBA1A, TXNIP, U2AF1, VHL, WRN, WT1, ZFHX3, ZFP36L1, ZFP36L2, ZMYM2, ZNF132, ZNF300, ZNF814, ZNF844, ZNF91

Column: mmc7.xlsx-MouseMut-Unnamed_1
Caption: OnGene (Liu et al., 2017), and 299 genes in CTAT (Bailey et al., 2018) (**Table S6**)  Table S6. Cancer driver genes collected in driver mutation sources, related to Figure 1
Genes (784): ABCD3, ABHD17C, ABI1, ABLIM1, ACTN1, ACVR1B, ACVR2A, ADAM10, ADD3, ADGRL2, ADIPOR2, ADK, ADNP, AFF1, AFF4, AFG2A, AHCYL1, AKAP13, AKAP9, ALCAM, ALKBH5, AMBRA1, AMD1, ANKHD1, ANKHD1-EIF4EBP3, ANKRD11, ANKRD17, ANKRD28, ANXA11, AP1G1, APC, APLP2, APOBEC3H, APP, APPBP2, ARCN1, ARF1, ARF4, ARFIP1, ARGLU1, ARHGAP18, ARHGAP21, ARHGAP5, ARHGEF10L, ARID1A, ARID2, ARID4B, ARIH1, ARL6IP5, ARL8B, ASH1L, ASIP, ASXL1, ATAD2B, ATF7, ATF7IP, ATL2, ATP13A3, ATP1A1, ATP2A2, ATP5F1B, ATP5MC1, ATP6V1C1, ATP8B1, ATRX, ATXN2, ATXN7, B4GALNT2, B4GALT6, BAZ2A, BCL2L13, BCL7B, BCLAF1, BDP1, BIRC6, BLMH, BMPR1A, BMPR1B, BNIP2, BPTF, BRAF, BRD1, BRD3, BRD4, BRD8, BRWD1, BTBD3, CABLES2, CADM2, CAND1, CAPN7, CAPRIN1, CAPZA2, CAPZB, CBLB, CBX1, CCAR1, CCDC33, CCNL1, CCNY, CD2AP, CD44, CD47, CDC14A, CDC42, CDH1, CDH17, CDK12, CDK13, CDK7, CEP85, CEPT1, CERS5, CERS6, CFTR, CHD1, CHD2, CHD6, CHD7, CHD9, CHKA, CHORDC1, CLIC4, CLINT1, CLOCK, CLPX, CLTC, CMIP, CNBP, CNOT1, CNOT2, CNOT6, CNTN5, COPS2, CPNE3, CPSF6, CREBBP, CSDE1, CSNK1A1L, CSNK1D, CSNK1G3, CSNK2A1, CSTF3, CTBP2, CTDP1, CTDSPL2, CTNNA1, CTNNB1, CTNND1, CUL1, CUL2, CXXC5, CYB5B, CYRIB, CYSTM1, DAG1, DAPK2, DCAF5, DDI2, DDX42, DDX6, DERL1, DGCR2, DHX15, DHX32, DIDO1, DIP2B, DLD, DLG1, DMTF1, DMXL1, DNAJB6, DNAJC1, DNAJC24, DNAJC5, DNAJC7, DNAJC8, DNMBP, DSTN, DYNC1I2, DYRK1A, ECE1, ECPAS, EDEM2, EGFR, EHF, EHMT1, EIF2S2, EIF3A, EIF3E, EIF3J, EIF4A2, EIF4B, EIF4E, ELAVL1, ELF1, ELF2, EML4, ENTPD7, EP400, EPB41, EPB41L4B, EPC1, EPC2, EPCAM, EPHB2, EPHB4, EPO, EPS8, ERBIN, ESRRA, ETF1, ETS2, ETV6, EWSR1, FADS2, FAF2, FAM107B, FAM120A, FARS2, FBRSL1, FBXL17, FBXL4, FBXO11, FBXW11, FBXW7, FBXW8, FCHSD2, FEM1C, FGD6, FGF10, FGFR1OP2, FGFR2, FHIT, FKBP4, FNBP1L, FNBP4, FNDC3B, FOXO1, FOXP1, FOXP4, FRS2, FRYL, FUBP1, FUS, FUT8, FXR1, G3BP1, GAB1, GALNT7, GATA4, GATA6, GATAD2A, GATAD2B, GDI2, GGNBP2, GMDS, GNA13, GNAI3, GNAQ, GNB1, GOLPH3, GP2, GPAT4, GPBP1, GPC5, GRB2, GRID2, GSK3B, GTF2IRD1, H6PD, HADHA, HBS1L, HECTD1, HERC4, HIRA, HNF1B, HNF4A, HNRNPA1, HNRNPC, HNRNPD, HNRNPF, HNRNPM, HNRNPR, HOOK1, HSD17B12, HSPA4, HUWE1, IER3, IGSF3, IL1RAPL1, IL1RAPL2, IL4I1, INO80, INTS6, IP6K2, IPO7, IQGAP1, IREB2, IRF2, IRF2BP2, ITCH, ITGA6, ITGA9, ITGB1, ITGB8, ITPRID2, JADE3, JMY, KANSL1, KAT6A, KAT7, KCMF1, KCNQ1, KCTD7, KDM2A, KDM3B, KDM4C, KDM5A, KDM6A, KHDC4, KHDRBS1, KIAA0232, KIAA0753, KIAA1671, KIF13B, KIF5B, KLF3, KLHDC10, KMT2C, KMT2E, KMT5B, KPNA4, KRCC1, KRT19, LAPTM4A, LARP1, LARP1B, LARP4, LARP4B, LASP1, LATS1, LCOR, LCORL, LEMD3, LGR4, LHFPL4, LIMA1, LIME1, LLGL2, LMO7, LNX1, LPAR5, LRBA, LRCH1, LRIG1, LRRC41, LRRK1, LSM14A, LUC7L, LUC7L2, LUC7L3, MACF1, MACROD2, MACROH2A1, MAD1L1, MAGI1, MAGT1, MAML3, MAN1A2, MAP2K4, MAP3K1, MAP3K3, MAP4K3, MAP7, MAPK1, MAPK14, MAPK8, MARK2, MARK3, MAST2, MATR3, MBD2, MBNL1, MBNL2, MBP, MBTPS1, MECOM, MED1, MED13, MED13L, MEIS2, METAP2, MEX3C, MGA, MICAL2, MICALL2, MID1, MIER1, MINK1, MKLN1, MLLT10, MMS19, MPRIP, MRTFA, MSL2, MTDH, MTREX, MTUS1, MYB, MYH9, MYLK4, MYO10, MYO1D, MYO1E, NAA15, NAA50, NAP1L4, NBAS, NCOA1, NCOA3, NCOA5, NCOR1, NCOR2, NDEL1, NDFIP1, NECTIN3, NEDD4, NEDD9, NFATC3, NFE2L2, NFIA, NFIB, NFX1, NFYC, NIPBL, NIPSNAP2, NONO, NPEPPS, NPLOC4, NPTN, NR2C2, NR3C1, NRF1, NRG3, NRIP1, NSD1, NSD2, NT5C2, NUDT3, NUFIP2, NUMB, NUP62, NUP98, NYAP1, OCLN, OGT, ONECUT2, OSBPL3, OTOA, OTUD7B, PAFAH1B1, PAG1, PAIP2, PAK2, PALS1, PAN3, PAPOLA, PAPSS1, PARD3, PARD6G, PATL1, PAWR, PBRM1, PCBP2, PCF11, PCM1, PDCD4, PDCD6IP, PDE4D, PDGFA, PDLIM1, PDPK1, PDS5A, PDXDC1, PGM2L1, PHACTR4, PHF12, PIAS2, PICALM, PIK3C2A, PIK3R1, PIP, PIP5K1B, PITHD1, PLEKHG3, PLS1, PLXNB2, POGZ, POR, PPARG, PPM1A, PPM1B, PPM1G, PPP1CB, PPP1R12A, PPP1R13B, PPP2CA, PPP2R2A, PPP2R5E, PPP3CB, PPP4R2, PPP4R3A, PPP4R3B, PPP6R3, PRDM16, PRKCA, PRKCI, PRSS48, PSMA3, PSMC6, PTBP3, PTEN, PTK2, PTP4A2, PTPN11, PTPN2, PTPRJ, PTPRK, PUM1, PUM2, QKI, RAB10, RAB14, RAB1A, RAB2A, RABEP1, RABGEF1, RAC1, RAF1, RAI1, RALY, RANBP9, RAP1A, RAP1B, RASSF3, RBBP6, RBM25, RBM26, RBM39, RBM47, RBM6, RDX, RECQL5, RERE, RHPN2, RIC1, RIPK1, RLF, RLIM, RMND1, RNF111, RNF121, RNF38, RNF43, ROCK2, RPRD1B, RPS6KB1, RRBP1, RREB1, RSBN1, RSF1, RSRC2, RTN4, RTN4RL1, RUNX1, SACK1B, SAMD4A, SAP18, SCML4, SEC22A, SEC23A, SEC23IP, SEC24A, SEC24C, SEC31A, SEC62, SEC63, SENP6, SERBP1, SERINC3, SETD2, SETD5, SETDB1, SF3B3, SFI1, SFMBT1, SFPQ, SH3BGRL2, SHB, SHROOM3, SIK2, SIN3A, SKIL, SLC12A2, SLC12A8, SLC22A23, SLC25A25, SLC30A9, SLC35B3, SLC39A9, SLC66A2, SLF2, SLK, SLMAP, SLTM, SMAD1, SMAD2, SMAD3, SMAD4, SMARCA4, SMARCA5, SMARCAD1, SMURF2, SND1, SNRNP70, SNX5, SOCS5, SON, SOX6, SP3, SPAG9, SPEN, SPINT2, SPPL3, SPRED1, SPRED2, SPTB, SPTBN1, SREBF2, SRP68, SRRM1, SRRM2, SSBP3, ST13, STAT3, STK24, STK40, STRA6, STRN3, STT3B, STYK1, SUPT16H, SUSD6, SUZ12, SYK, SYMPK, SYNCRIP, SYNJ2, SYPL1, TAF15, TAF4, TANC1, TAOK1, TAX1BP1, TBC1D15, TBC1D2, TBCA, TCERG1, TCF12, TCF7, TCF7L2, TFRC, THRAP3, THSD7A, TJP2, TLK1, TLK2, TM9SF2, TM9SF3, TMBIM6, TMCC1, TMED10, TMPRSS2, TNFAIP8, TNKS2, TNPO1, TNPO3, TNRC6A, TNRC6B, TNRC6C, TNS3, TOMM20, TOMM70, TOP1, TP53, TPD52, TRA2B, TRIM2, TRIM33, TRIP11, TRIT1, TRPC4AP, TSC22D2, TUBA1B, TXNDC11, U2AF2, UBE2D3, UBE2G1, UBE2G2, UBE2K, UBE2L3, UBE2N, UBE3A, UBQLN1, UBR1, UBR4, UBR5, UHRF2, UQCRC2, USP10, USP15, USP24, USP3, USP46, USP6NL, USP7, USP9X, VDAC1, VDAC2, VEZF1, VGLL4, VPS13D, VPS54, VTI1A, VWCE, WAC, WAPL, WASF2, WASL, WDR20, WDR33, WDR82, WIPF2, WTAP, XPO1, XPO7, XRN2, YAP1, YTHDC1, YTHDF2, YWHAB, YWHAE, YWHAQ, YWHAZ, YY1, ZBTB1, ZC3H14, ZC3H3, ZC3H4, ZC3H7A, ZCCHC7, ZDHHC13, ZFAND3, ZFAND6, ZFHX3, ZFP62, ZFP91, ZFR, ZFY, ZMIZ1, ZMYM2, ZMYM5, ZMYND8, ZNF148, ZNF207, ZNF212, ZNF292, ZNF326, ZNF608, ZNF638, ZNF644, ZNRF3, ZRANB1
